Source: Rummagene, which extracts columns of genes from supplementary tables. Genes are given as human symbols even where the study used another organism, and not in the table's order.

Genes (461): A2M, ABCB4, ACACB, ACSL1, ACSM2A, ACSM2B, ADAR, ADD3, ADH1A, ADH1B, ADH1C, ADH4, ADIPOR2, AFM, AGT, AGXT, AHSG, AKAP12, AKR1C4, ALDH1L1, ALDH2, ANG, ANGPTL3, ANGPTL8, ANKRD1, ANLN, ANP32B, ANP32E, ANXA1, APCS, APLP2, APOA5, APOE, APOH, APOL1, APOL3, AQP9, ARG1, ARHGAP11A, ARL6IP1, ASGR2, ASPM, ATAD2, ATF5, AURKA, AURKB, AZGP1, BHMT, BICC1, BIRC3, BIRC5, BKGD, BRCA1, BRCA2, BUB1, BUB1B, C1R, C1S, C3, C4BPA, C5, C6, C8A, C8B, C9, CALR, CANX, CCDC152, CCL20, CCN1, CCNA2, CCNB1, CCNB2, CCNF, CD81, CDC20, CDC25C, CDCA2, CDCA3, CDCA5, CDCA8, CDH1, CDK1, CDKN2C, CDKN3, CENPA, CENPE, CENPF, CENPI, CENPN, CENPU, CEP55, CEP78, CES1, CES2, CFH, CFHR1, CFHR2, CFI, CIP2A, CKAP2, CKAP2L, CKS2, CLSPN, CMPK2, COL18A1, COMT, CP, CPB2, CPS1, CTSB, CTSD, CXCL10, CXCL8, CYP27A1, CYP2A6, CYP2B6, CYP2C8, CYP2C9, CYP2E1, CYP39A1, CYP4F2, CYP4F3, CYP4V2, CYP8B1, DCP2, DCXR, DDIT4, DDX60, DDX60L, DEK, DEPDC1, DHCR24, DHCR7, DHFR, DIAPH3, DIO1, DLGAP5, DNAJB9, DPYS, DTX3L, DTYMK, DUT, EBP, ECT2, EGFR, EIF2AK2, ELOVL5, ELOVL6, EPHX1, EPSTI1, ERCC6L, ESCO2, ETNK2, ETNPPL, EXO1, EXOSC8, EZH2, F10, F12, F13B, F2, F5, F9, FADS1, FADS2, FAM111B, FANCD2, FANCI, FASN, FBP1, FEN1, FILIP1L, FLRT3, FMO3, FN1, FOXM1, G0S2, G2E3, G6PC1, GBP1, GC, GDF15, GGH, GINS1, GJB1, GLIPR1, GLS2, GLUD1, GLYATL1, GNMT, GPAM, GPLD1, GTSE1, H2AZ1, HABP2, HACD3, HAO2, HELLS, HERC5, HERC6, HGD, HJURP, HMGB2, HMGCR, HMGCS1, HMGCS2, HMGN1, HMGN2, HMMR, HP, HPN, HPX, HRG, HSD11B1, HSD17B12, HSD17B13, HSD17B6, HSP90B1, HSPA5, IDI1, IFI27, IFI35, IFI44, IFI44L, IFI6, IFIH1, IFIT1, IFIT2, IFIT3, IFIT5, IGF2, IGFBP1, IGFBP4, IMPA2, INSIG1, INSR, IQGAP2, IQGAP3, IRF7, ISG15, ISG20, ITGAV, ITGB3BP, ITIH1, ITIH2, ITIH3, KIF11, KIF14, KIF18A, KIF20A, KIF20B, KIF23, KIF2C, KIF4A, KLKB1, KNG1, KNL1, KNSTRN, KPNA2, LAMP2, LAP3, LBR, LDLR, LMNB1, MAD2L1, MCM4, MCM6, MCM7, MELK, MFSD2A, MKI67, MSMO1, MST1, MT1G, MTTP, MX1, MYLK, MZT1, NAT8, NCAPD2, NCAPG, NCAPG2, NCAPH, NDC1, NDC80, NEK2, NEURL1B, NHLRC3, NT5C3A, NUB1, NUF2, NUSAP1, OAS1, OAS2, OAS3, OASL, OIP5, ORC6, ORM1, OTC, P4HB, PAH, PALLD, PARP14, PARP9, PBK, PCK1, PCK2, PCLAF, PCNA, PCSK6, PCSK9, PCYOX1, PDIA3, PDIA6, PGRMC1, PHF19, PHGDH, PHTF2, PIPOX, PLG, PLIN2, PLK1, PLK2, PLOD2, PLSCR1, PNPT1, POLQ, PON1, PPP1R3B, PRC1, PRG4, PROC, PROS1, PRR11, PRXL2A, PSAP, PSMB9, PTMA, PTTG1, RACGAP1, RAD21, RAD51AP1, RARRES2, RBBP7, RDH11, REEP4, RETREG1, REXO5, RFC2, RIDA, RIGI, RMI1, RNASEH2A, RNF152, RPA3, RRBP1, RRM1, RRM2, RSAD2, S100A6, SACK1D, SAMD9, SC5D, SCD, SCP2, SDC1, SDC2, SDC4, SEL1L, SERPINA4, SERPINA5, SERPINA6, SERPINC1, SERPIND1, SERPINE1, SERPINF1, SERPINF2, SGO1, SGO2, SHCBP1, SHMT1, SIVA1, SKA1, SKA3, SLC10A1, SLC20A1, SLC22A1, SLC22A7, SLC27A2, SLC2A2, SLC30A1, SLC38A2, SLC38A3, SLC38A4, SLC39A14, SLC3A1, SLC46A3, SLC7A2, SLCO1B1, SLFN5, SMC1A, SMC2, SMC4, SORL1, SOX4, SP100, SP110, SPAG5, SPC25, SPDL1, SPTBN1, SQLE, SREBF1, SSRP1, ST6GAL1, STAT1, STIM2, STMN1, SYT7, TACC3, TAT, TCF19, TF, TFR2, TFRC, THBS1, THRSP, TIPE1, TK1, TKFC, TM4SF1, TMBIM6, TMEM106C, TMEM123, TMEM176B, TMEM97, TMPO, TMT1A, TOP2A, TPM4, TPX2, TRIB3, TRIP13, TSKU, TTC39C, TTK, TUBA1B, TXNRD1, TYMS, UBE2C, UBE2L6, UGT2B10, UGT2B4, UGT2B7, VTN, WDR72, XAF1, ZNFX1, ZWINT
Column: NIHMS2083125-supplement-Table_S5.xls-cluster_markers-GeneID

Genes (463): A2M, ABCB4, ACACB, ACSL1, ACSM2A, ACSM2B, ADAR, ADD3, ADH1A, ADH1B, ADH1C, ADH4, ADIPOR2, AFM, AGT, AGXT, AHSG, AKAP12, AKR1C4, ALDH1L1, ALDH2, ANG, ANGPTL3, ANGPTL8, ANKRD1, ANLN, ANP32B, ANP32E, ANXA1, APCS, APLP2, APOA5, APOE, APOH, APOL1, APOL3, AQP9, ARG1, ARHGAP11A, ARL6IP1, ASGR2, ASPM, ATAD2, ATF5, AURKA, AURKB, AZGP1, BHMT, BICC1, BIRC3, BIRC5, BKGD, BRCA1, BRCA2, BUB1, BUB1B, C1R, C1S, C3, C4BPA, C5, C6, C8A, C8B, C9, CALR, CANX, CCDC152, CCL20, CCN1, CCNA2, CCNB1, CCNB2, CCNF, CD81, CDC20, CDC25C, CDCA2, CDCA3, CDCA5, CDCA8, CDH1, CDK1, CDKN2C, CDKN3, CENPA, CENPE, CENPF, CENPI, CENPN, CENPU, CEP55, CEP78, CES1, CES2, CFH, CFHR1, CFHR2, CFI, CIP2A, CKAP2, CKAP2L, CKS2, CLSPN, CMPK2, COL18A1, COMT, CP, CPB2, CPS1, CTSB, CTSD, CXCL10, CXCL8, CYP27A1, CYP2A6, CYP2B6, CYP2C8, CYP2C9, CYP2E1, CYP39A1, CYP4F2, CYP4F3, CYP4V2, CYP8B1, DCP2, DCXR, DDIT4, DDX60, DDX60L, DEK, DEPDC1, DHCR24, DHCR7, DHFR, DIAPH3, DIO1, DLGAP5, DNAJB9, DPYS, DTX3L, DTYMK, DUT, EBP, ECT2, EGFR, EIF2AK2, ELOVL5, ELOVL6, EPHX1, EPSTI1, ERCC6L, ESCO2, ETNK2, ETNPPL, EXO1, EXOSC8, EZH2, F10, F12, F13B, F2, F5, F9, FADS1, FADS2, FAM111B, FANCD2, FANCI, FASN, FBP1, FEN1, FILIP1L, FLRT3, FMO3, FN1, FOXM1, G0S2, G2E3, G6PC1, GBP1, GC, GDF15, GGH, GINS1, GJB1, GLIPR1, GLS2, GLUD1, GLYATL1, GNMT, GPAM, GPLD1, GTSE1, H2AZ1, HABP2, HACD3, HAO2, HELLS, HERC5, HERC6, HGD, HJURP, HMGB2, HMGCR, HMGCS1, HMGCS2, HMGN1, HMGN2, HMMR, HP, HPN, HPX, HRG, HSD11B1, HSD17B12, HSD17B13, HSD17B6, HSP90B1, HSPA5, IDI1, IFI27, IFI35, IFI44, IFI44L, IFI6, IFIH1, IFIT1, IFIT2, IFIT3, IFIT5, IGF2, IGFBP1, IGFBP4, IMPA2, INSIG1, INSR, IQGAP2, IQGAP3, IRF7, ISG15, ISG20, ITGAV, ITGB3BP, ITIH1, ITIH2, ITIH3, KIF11, KIF14, KIF18A, KIF20A, KIF20B, KIF23, KIF2C, KIF4A, KLKB1, KNG1, KNL1, KNSTRN, KPNA2, LAMP2, LAP3, LBR, LDLR, LMNB1, MAD2L1, MARCKS, MCAT, MCM4, MCM6, MCM7, MELK, MFSD2A, MKI67, MSMO1, MST1, MT1G, MTTP, MX1, MYLK, MZT1, NAT8, NCAPD2, NCAPG, NCAPG2, NCAPH, NDC1, NDC80, NEK2, NEURL1B, NHLRC3, NT5C3A, NUB1, NUF2, NUSAP1, OAS1, OAS2, OAS3, OASL, OIP5, ORC6, ORM1, OTC, P4HB, PAH, PALLD, PARP14, PARP9, PBK, PCK1, PCK2, PCLAF, PCNA, PCSK6, PCSK9, PCYOX1, PDIA3, PDIA6, PGRMC1, PHF19, PHGDH, PHTF2, PIPOX, PLG, PLIN2, PLK1, PLK2, PLOD2, PLSCR1, PNPT1, POLQ, PON1, PPP1R3B, PRC1, PRG4, PROC, PROS1, PRR11, PRXL2A, PSAP, PSMB9, PTMA, PTTG1, RACGAP1, RAD21, RAD51AP1, RARRES2, RBBP7, RDH11, REEP4, RETREG1, RFC2, RIDA, RIGI, RMI1, RNASEH2A, RNF152, RP1, RPA3, RRBP1, RRM1, RRM2, RSAD2, S100A6, SACK1D, SAMD9, SC5D, SCD, SCP2, SDC1, SDC2, SDC4, SEL1L, SERPINA4, SERPINA5, SERPINA6, SERPINC1, SERPIND1, SERPINE1, SERPINF1, SERPINF2, SGO1, SGO2, SHCBP1, SHMT1, SIVA1, SKA1, SKA3, SLC10A1, SLC20A1, SLC22A1, SLC22A7, SLC27A2, SLC2A2, SLC30A1, SLC38A2, SLC38A3, SLC38A4, SLC39A14, SLC3A1, SLC46A3, SLC7A2, SLCO1B1, SLFN5, SMC1A, SMC2, SMC4, SORL1, SOX4, SP100, SP110, SPAG5, SPC25, SPDL1, SPTBN1, SQLE, SREBF1, SSRP1, ST6GAL1, STAT1, STIM2, STMN1, SYT7, TACC3, TAT, TCF19, TF, TFR2, TFRC, THBS1, THRSP, TIPE1, TK1, TKFC, TM4SF1, TMBIM6, TMEM106C, TMEM123, TMEM176B, TMEM97, TMPO, TMT1A, TOP2A, TPM4, TPX2, TRIB3, TRIP13, TSKU, TTC39C, TTK, TUBA1B, TXNRD1, TYMS, UBE2C, UBE2L6, UGT2B10, UGT2B4, UGT2B7, VTN, WDR72, XAF1, ZNFX1, ZWINT
Column: NIHMS2083125-supplement-Table_S5.xls-cluster_markers-Gene

Genes (1090): A1CF, ABCC2, ABCF1, ABHD2, ABLIM1, ABLIM3, ABRACL, ACAA1, ACAA2, ACAD9, ACAT2, ACOX1, ACP1, ACSL1, ACSM2A, ACTB, ACTG1, ACTR10, ACTR2, ADD1, ADH1B, ADH5, ADI1, ADIPOR2, ADIRF, AFM, AGMAT, AGPAT3, AGXT, AHCYL1, AHNAK, AHR, AHSG, AIFM1, AK2, AK3, AK4, AKIP1, AKIRIN1, AKIRIN2, AKR1A1, AKR1B10, AKR1C1, AKR1C2, AKR1C3, AKR7A3, ALAS1, ALB, ALDH1A1, ALDH1B1, ALDH3A2, ALDH9A1, ALDOA, ALDOB, ALG14, AMBP, AMDHD2, ANKRD1, ANKRD13A, ANKRD17, ANKS4B, ANPEP, ANXA11, ANXA2, ANXA5, ANXA6, ANXA7, AOX1, AP2A1, AP2S1, APCS, APOA1, APOA2, APOB, APOC1, APOC3, APOE, APOH, APOL2, APOL6, APRT, AQP3, ARCN1, ARF1, ARF4, ARG1, ARHGAP35, ARHGAP42, ARHGEF12, ARHGEF26, ARHGEF7, ARL5B, ARL6IP5, ARL8B, ARLN, ARPC2, ARPC5, ARPP19, ARRB2, ASGR2, ASL, ASNSD1, ASS1, ATF3, ATF4, ATF7IP, ATP13A3, ATP1B1, ATP5F1A, ATP5F1B, ATP5F1C, ATP5F1D, ATP5F1E, ATP5IF1, ATP5MC2, ATP5MC3, ATP5ME, ATP5MF, ATP5MG, ATP5MJ, ATP5MK, ATP5PB, ATP5PD, ATP5PF, ATP5PO, ATP6V0E1, ATP6V1G1, ATP8B1, AURKAIP1, AZGP1, B2M, B4GALT5, BAAT, BBOX1, BCL2L13, BEX3, BHMT, BHMT2, BID, BKGD, BLOC1S2, BLOC1S5, BLVRB, BMP2, BNIP3, BRD8, BRI3, BRK1, BTBD10, BTG1, BZW1, C15orf40, C1S, C4BPB, C5orf22, C8G, CA2, CACUL1, CALD1, CALM1, CALM2, CALM3, CAMTA1, CANX, CAP1, CAPN2, CAPNS1, CAPRIN1, CAPZA1, CAPZA2, CAST, CAT, CAV2, CAVIN1, CBLL1, CBR1, CBX3, CCDC43, CCDC50, CCDC51, CCDC59, CCN1, CCNC, CCNI, CCT2, CCT3, CCT4, CCT5, CCT6A, CCT8, CD2AP, CD59, CD63, CDC42, CDIPT, CDK7, CDKN1A, CDV3, CEBPD, CEBPG, CERS2, CES1, CES2, CFL1, CFL2, CHCHD10, CHCHD2, CHD4, CHP1, CIAO2A, CIAO2B, CIDEB, CITED2, CITED4, CLASP1, CLDN1, CLIC4, CLINT1, CLPX, CLTA, CLTC, CLU, CMBL, CMPK1, CMTM6, CNBP, CNDP2, CNN3, CNOT6, COASY, COP1, COPB1, COPB2, COPS9, COQ10B, COX4I1, COX5A, COX5B, COX6A1, COX6B1, COX6C, COX7A2, COX7C, COX8A, COXFA4, CPB2, CPEB2, CPNE3, CPSF7, CREB3L3, CRK, CRYZ, CSDE1, CTDSPL, CTNNA1, CTNNAL1, CTNND1, CWC27, CXXC5, CYB5A, CYC1, CYCS, CYP2C18, CYP2C9, CYP2E1, CYP3A4, CYP3A5, DAAM1, DAD1, DAP, DAZAP2, DBI, DCTN5, DCXR, DDT, DDX1, DDX17, DDX21, DDX3X, DDX5, DDX6, DECR1, DEPDC7, DGAT2, DHCR24, DHRS3, DHRS7, DLAT, DNAJA1, DNAJC10, DNAJC19, DNPH1, DSP, DST, DSTN, DUS1L, DUSP1, DUSP16, DUSP23, DYNLL2, DYNLRB1, E2F3, EBP, ECD, ECH1, ECHDC1, ECHS1, ECI2, EDF1, EEF1A1, EEF2, EEIG1, EFCAB14, EFHD1, EFL1, EFR3A, EGLN1, EGR1, EHHADH, EI24, EIF1, EIF3A, EIF3B, EIF3D, EIF3H, EIF3I, EIF3K, EIF3M, EIF4A2, EIF4B, EIF4EBP2, EIF4G1, EIF4G2, EIF4G3, EIF5, EIF5A, EIF5B, EIF6, ELL2, ELOA, ELOB, ELOVL1, ENAH, ENO1, ENPP1, ENTPD5, EPAS1, EPS8, ERBB3, ERBIN, ERLIN2, ERRFI1, ETF1, ETFA, ETFB, ETV3, EZR, FABP1, FADS1, FAH, FAHD1, FAM107B, FAM110C, FAM120A, FAM162A, FAU, FBXO33, FBXO38, FBXW5, FEM1C, FGA, FGB, FGD4, FGG, FGL1, FIS1, FKBP15, FKBP5, FN1, FNDC4, FOXK1, FTCD, FTH1, FTL, FUS, FXN, FYCO1, G3BP2, GABPB1, GADD45GIP1, GALE, GAMT, GAPDH, GARS1, GATM, GBE1, GC, GCC2, GCLC, GCLM, GDI2, GFUS, GGA2, GGPS1, GHITM, GLO1, GLRX, GLTP, GLUD1, GLYATL1, GNA13, GNAI2, GNAS, GNB1, GNG12, GNL3L, GOLGA2, GOLGA4, GOLGB1, GOT1, GPATCH8, GPR180, GPX1, GPX4, GRHPR, GSPT1, GSR, GSTA1, GSTA2, GSTK1, GSTO1, GTF3A, GTF3C1, GTPBP10, GTPBP4, GUCD1, GUK1, H1-0, H1-2, H2AJ, H2BC12, HABP2, HAO1, HBP1, HCFC2, HDGF, HDLBP, HEBP2, HELZ2, HGD, HIGD1A, HINT1, HLA-C, HMOX1, HNF4A, HNRNPA2B1, HNRNPAB, HNRNPC, HNRNPF, HNRNPK, HNRNPM, HNRNPU, HNRNPUL1, HP, HPD, HPX, HRAS, HSD17B11, HSP90AA1, HSP90AB1, HSP90B1, HSPA4, HSPA8, HSPA9, HSPD1, HSPE1, HTATIP2, IDH1, IFI27L2, IFI6, IFIH1, IFT20, IFT57, IGFBP2, IL32, IL6ST, ILRUN, INIP, INO80, IRAK2, IRF2BP2, ISG15, ITGB1, ITPKC, JMY, JPT1, JPT2, JSRP1, JTB, JUN, KAT6A, KCTD20, KDM5C, KIAA1191, KIAA1217, KIF16B, KIN, KLF6, KLF9, KLHL24, KMO, KNG1, KPNA3, KPNA4, KRCC1, KRT18, KRT8, LACTB2, LAMP1, LAMP2, LAMTOR5, LARP1, LARP1B, LASP1, LATS2, LDHA, LEAP2, LGALS4, LMAN2, LMBRD1, LMNA, LPIN2, LRATD2, LRBA, LRRC57, LRRC59, LSM4, LTA4H, LTAP1, MAF, MAOA, MAP1LC3B, MAP4, MAP4K4, MAPK9, MAT1A, MBNL2, MBNL3, MBTPS1, MCL1, MDC1, MDH2, MED6, MED8, METAP2, MGAT4B, MGLL, MGST1, MLLT10, MOAP1, MORF4L2, MPC2, MPHOSPH8, MPI, MRFAP1, MRPL20, MRPL34, MRPL40, MRPL41, MRPS11, MRPS12, MRPS17, MRPS18B, MRPS35, MSMO1, MT1E, MT2A, MTCH2, MTDH, MTF1, MTMR10, MTRFR, MXI1, MYL12A, MYL12B, MYL6, MYO1B, NAA20, NAA50, NABP1, NACA, NAMPT, NAP1L1, NARS1, NBDY, NBR1, NCKAP1, NCOA6, NCOR1, NDUFA1, NDUFA11, NDUFA2, NDUFAF8, NDUFB10, NDUFB2, NDUFB6, NDUFB8, NDUFB9, NDUFS2, NDUFS5, NEDD4, NEDD8, NEK1, NFE2L1, NFIC, NHERF1, NIPSNAP1, NKAPD1, NKTR, NME1, NMRAL1, NNMT, NPM1, NQO2, NR1D2, NR1H4, NR5A2, NSUN2, NT5C3A, NUCKS1, NUCLEOLIN, NUDC, NUDT22, NUPR1, OAZ1, OAZ2, OCIAD2, ONECUT1, OPA3, OPTN, ORM1, ORMDL3, OTUD5, OXNAD1, P4HB, PA2G4, PABPC1, PACSIN2, PAFAH1B2, PAH, PAIP2, PAIP2B, PAK2, PALS1, PAPOLA, PAPSS2, PARK7, PARP14, PATJ, PDCD5, PDCD6IP, PDIA3, PDIA6, PDLIM1, PEA15, PEBP1, PERP, PEX11B, PEX13, PEX26, PEX6, PFDN2, PFDN5, PFN1, PGGT1B, PGK1, PHACTR2, PHF5A, PHLDA1, PHLDA3, PHLPP1, PIAS1, PICALM, PIK3CA, PIK3R1, PIM3, PINK1, PIP5K1A, PIPOX, PLEKHM1, PLIN2, PLOD2, PLS3, PMPCA, PNPLA8, POLG, POLR2A, POLR2E, POLR2F, POLR2L, POLR3A, POMP, PPA1, PPIA, PPM1G, PPM1K, PPM1L, PPP1CC, PPP1R15B, PPP5C, PPTC7, PRDX1, PRDX3, PRDX5, PRDX6, PRELID1, PRKAR1A, PROC, PROX1, PRPF31, PRXL2B, PSAP, PSMA3, PSMA4, PSMA7, PSMB2, PSMB4, PSMB5, PSMB6, PSMB7, PSMC2, PSMC3, PSMC5, PSMD2, PSMD4, PSMD6, PSMD8, PSMG4, PTGES3, PTGR1, PTMA, PTP4A1, PTP4A2, PTPN11, PTPN21, PTTG1IP, PYURF, QPRT, RAB10, RAB11A, RAB14, RAB1A, RAB2A, RAB32, RAB5IF, RAB7A, RAB8A, RAC1, RACK1, RAD23A, RAD23B, RALBP1, RAN, RANBP3, RASGEF1B, RBCK1, RBKS, RBM28, RBM3, RBM47, RBMXL1, RBP4, RCL1, RDX, REEP5, RFX5, RHOA, RHOB, RHOC, RHOD, RHOQ, RICTOR, RIDA, RINL, RNF10, RNF11, RNF125, RNF144B, RNF181, ROMO1, RPAIN, RPAP3, RPL10A, RPL11, RPL12, RPL13, RPL13A, RPL14, RPL15, RPL17, RPL18, RPL19, RPL23, RPL24, RPL26, RPL27, RPL27A, RPL29, RPL3, RPL30, RPL31, RPL32, RPL34, RPL35, RPL35A, RPL36, RPL36AL, RPL37, RPL37A, RPL38, RPL4, RPL5, RPL7A, RPL7L1, RPL8, RPLP0, RPLP1, RPLP2, RPRD1B, RPRD2, RPS11, RPS12, RPS13, RPS14, RPS15, RPS15A, RPS16, RPS18, RPS19, RPS2, RPS20, RPS21, RPS23, RPS24, RPS25, RPS27A, RPS27L, RPS29, RPS3, RPS4X, RPS5, RPS6, RPS6KA3, RPS8, RPSA, RREB1, RRM2B, RSL1D1, RTN4, RTRAF, S100A13, S100A14, S100A16, SAA1, SAA2, SAA4, SAMD5, SAP18, SARS1, SART1, SAT1, SAT2, SBDS, SCAF11, SCAND1, SCAPER, SCOC, SCP2, SDC1, SDCBP, SDF2, SDHB, SEC31A, SEC61B, SEC62, SELENOP, SEPHS2, SERBP1, SERF2, SERINC1, SERP1, SERPINA1, SERPINA6, SERPINC1, SESN2, SETD7, SF3B2, SF3B4, SGMS2, SH3GL1, SHROOM3, SIK1, SKI, SKP1, SLC17A5, SLC22A1, SLC25A1, SLC25A10, SLC25A3, SLC25A30, SLC25A5, SLC35C1, SLC38A2, SLC39A3, SLC40A1, SLC4A2, SLC71A1, SLIRP, SMIM14, SNRNP48, SNRPD2, SNRPD3, SNX10, SNX17, SNX3, SOD1, SON, SP100, SPATS2L, SPG11, SPINK1, SPTBN1, SQSTM1, SRP14, SRP72, SRRM2, SRSF6, SSBP1, SSR3, STARD10, STAU2, STK16, STOM, STOML2, STRAP, STUB1, SUB1, SUCLG1, SULT2A1, SYAP1, SYNCRIP, TADA3, TAF13, TAF6, TAGLN2, TALDO1, TARS1, TAX1BP1, TBC1D14, TBC1D2B, TBC1D4, TDO2, TF, TFB1M, TFG, THBS1, THOC7, TIGD2, TIMM13, TIMM17A, TIMM8B, TKT, TLK1, TM4SF1, TM4SF4, TM9SF3, TMBIM6, TMED2, TMEM123, TMEM131, TMEM14C, TMEM258, TMSB10, TMSB4X, TMT1A, TNFRSF12A, TNIK, TOMM20, TOMM7, TPI1, TPM1, TPM3, TPRG1L, TPT1, TRAM1, TRIB1, TRIP11, TRIP12, TRIP6, TRIR, TRMT2A, TRMT5, TRNP1, TSC1, TSKU, TSPAN13, TSPAN3, TST, TTC23, TTC39C, TTL, TTR, TUBA1C, TUBB, TUBB2A, TUBB4B, TUT4, TXN, TXNDC17, TXNL1, TXNRD1, UBA5, UBA52, UBB, UBC, UBE2D3, UBE2K, UBE2L3, UBE2L6, UBE2R2, UBE4B, UBL5, UBXN4, UGDH, UGP2, UGT2B15, UHMK1, UQCR11, UQCRB, UQCRC2, UQCRFS1, UQCRH, UQCRQ, USO1, USP12, USP14, USP22, USP32, USP47, USP9X, UTP25, VAMP8, VAPA, VCP, VDAC1, VDAC2, VKORC1, VPS13C, VPS26A, VTN, WDR26, WDR43, WDR48, WSB2, XAF1, XBP1, XRCC6, YARS1, YBX1, YIPF4, YME1L1, YWHAB, YWHAE, YWHAG, YWHAH, YWHAQ, YWHAZ, YY1, ZBED6, ZC3H15, ZCRB1, ZDHHC7, ZFAND5, ZFX, ZHX1, ZHX3, ZNF140, ZNF428, ZRANB1, ZYG11B
Column: NIHMS2083125-supplement-Table_S5.xls-AP2Gpos_vs_AP2Gneg_inf-GeneID

Genes (1099): A1CF, ABCC2, ABCF1, ABHD2, ABLIM1, ABLIM3, ABRACL, ACAA1, ACAA2, ACACA, ACAD9, ACAT2, ACOX1, ACP1, ACSL1, ACSM2A, ACTB, ACTG1, ACTR10, ACTR2, ADD1, ADH1B, ADH5, ADI1, ADIPOR2, ADIRF, AFM, AGMAT, AGPAT3, AGXT, AHCYL1, AHNAK, AHR, AHSG, AIFM1, AK2, AK3, AK4, AKIP1, AKIRIN1, AKIRIN2, AKR1A1, AKR1B10, AKR1C1, AKR1C2, AKR1C3, AKR7A3, ALAS1, ALB, ALDH1A1, ALDH1B1, ALDH3A2, ALDH9A1, ALDOA, ALDOB, ALG14, AMBP, AMDHD2, ANKRD1, ANKRD13A, ANKRD17, ANKS4B, ANPEP, ANXA11, ANXA2, ANXA5, ANXA6, ANXA7, AOX1, AP2A1, AP2S1, APCS, APOA1, APOA2, APOB, APOC1, APOC3, APOE, APOH, APOL2, APOL6, APRT, AQP3, ARCN1, ARF1, ARF4, ARG1, ARHGAP35, ARHGAP42, ARHGEF12, ARHGEF26, ARHGEF7, ARL5B, ARL6IP5, ARL8B, ARLN, ARPC2, ARPC5, ARPP19, ARRB2, ASGR2, ASL, ASNSD1, ASS1, ATF3, ATF4, ATF7IP, ATP13A3, ATP1B1, ATP5F1A, ATP5F1B, ATP5F1C, ATP5F1D, ATP5F1E, ATP5IF1, ATP5MC2, ATP5MC3, ATP5ME, ATP5MF, ATP5MG, ATP5MJ, ATP5MK, ATP5PB, ATP5PD, ATP5PF, ATP5PO, ATP6V0E1, ATP6V1G1, ATP8B1, AURKAIP1, AZGP1, B2M, B4GALT5, BAAT, BBOX1, BCL2L13, BEX3, BHMT, BHMT2, BID, BKGD, BLOC1S2, BLOC1S5, BLVRB, BMP2, BNIP3, BRD8, BRI3, BRK1, BTBD10, BTG1, BZW1, C15orf40, C1S, C4BPB, C5orf22, C8G, CA2, CACUL1, CALD1, CALM1, CALM2, CALM3, CAMTA1, CANX, CAP1, CAPN2, CAPNS1, CAPRIN1, CAPZA1, CAPZA2, CAST, CAT, CAV2, CAVIN1, CBLL1, CBR1, CBX3, CCDC43, CCDC50, CCDC51, CCDC59, CCN1, CCNC, CCNI, CCT2, CCT3, CCT4, CCT5, CCT6A, CCT8, CD2AP, CD59, CD63, CDC42, CDIPT, CDK7, CDKN1A, CDV3, CEBPD, CEBPG, CERS2, CES1, CES2, CFL1, CFL2, CHCHD10, CHCHD2, CHD4, CHP1, CIAO2A, CIAO2B, CIDEB, CISD3, CITED2, CITED4, CLASP1, CLDN1, CLIC4, CLINT1, CLPX, CLTA, CLTC, CLU, CMBL, CMPK1, CMTM6, CNBP, CNDP2, CNN3, CNOT6, COASY, COP1, COPB1, COPB2, COPS9, COQ10B, COX4I1, COX5A, COX5B, COX6A1, COX6B1, COX6C, COX7A2, COX7C, COX8A, COXFA4, CPB2, CPEB2, CPNE3, CPSF7, CREB3L3, CRK, CRYZ, CSDE1, CTDSPL, CTNNA1, CTNNAL1, CTNND1, CWC27, CXXC5, CYB5A, CYC1, CYCS, CYP2C18, CYP2C9, CYP2E1, CYP3A4, CYP3A5, DAAM1, DAD1, DAP, DAZAP2, DBI, DCP1A, DCTN5, DCXR, DDT, DDX1, DDX17, DDX21, DDX3X, DDX5, DDX6, DECR1, DEPDC7, DGAT2, DHCR24, DHRS3, DHRS7, DLAT, DNAJA1, DNAJC10, DNAJC19, DNPH1, DSP, DST, DSTN, DUS1L, DUSP1, DUSP16, DUSP23, DYNLL2, DYNLRB1, E2F3, EBP, ECD, ECH1, ECHDC1, ECHS1, ECI2, EDF1, EEF1A1, EEF2, EEIG1, EFCAB14, EFHD1, EFR3A, EGLN1, EGR1, EHHADH, EI24, EIF1, EIF3A, EIF3B, EIF3D, EIF3H, EIF3I, EIF3K, EIF3M, EIF4A2, EIF4B, EIF4EBP2, EIF4G1, EIF4G2, EIF4G3, EIF5, EIF5A, EIF5B, EIF6, ELL2, ELOA, ELOB, ELOVL1, ENAH, ENO1, ENPP1, ENTPD5, EPAS1, EPS8, ERBB3, ERBIN, ERLIN2, ERRFI1, ETF1, ETFA, ETFB, ETV3, EZR, FABP1, FADS1, FAH, FAHD1, FAM107B, FAM110C, FAM120A, FAM162A, FAU, FBXO33, FBXO38, FBXW5, FEM1C, FGA, FGB, FGD4, FGG, FGL1, FIS1, FKBP15, FKBP5, FLVCR1, FN1, FNDC4, FOXK1, FTCD, FTH1, FTL, FUS, FXN, FYCO1, G3BP2, GABPB1, GADD45GIP1, GALE, GAMT, GAPDH, GATM, GBE1, GC, GCC2, GCLC, GCLM, GDI2, GFUS, GGA2, GGPS1, GHITM, GLO1, GLRX, GLTP, GLUD1, GLYATL1, GNA13, GNAI2, GNAS, GNB1, GNG12, GNL3L, GOLGA2, GOLGA4, GOLGB1, GOT1, GPATCH8, GPR180, GPX1, GPX4, GRHPR, GSPT1, GSR, GSTA1, GSTA2, GSTK1, GSTO1, GTF3A, GTF3C1, GTPBP10, GTPBP4, GUCD1, GUK1, H1-0, H1-2, H2AJ, H2BC12, HABP2, HAO1, HBP1, HCFC2, HDGF, HDLBP, HEBP2, HELZ2, HGD, HIGD1A, HINT1, HMOX1, HNF4A, HNRNPA2B1, HNRNPAB, HNRNPC, HNRNPF, HNRNPK, HNRNPM, HNRNPU, HNRNPUL1, HP, HPD, HPX, HRAS, HSD17B11, HSP90AA1, HSP90AB1, HSP90B1, HSPA4, HSPA8, HSPA9, HSPD1, HSPE1, HTATIP2, IDH1, IFI27L2, IFI6, IFIH1, IFT20, IFT57, IGFBP2, IL32, IL6ST, ILRUN, INIP, INO80, IRAK2, IRF2BP2, ISG15, ITGB1, ITPKC, JMY, JPT1, JSRP1, JTB, JUN, KAT6A, KCTD20, KDM5C, KIAA1191, KIAA1217, KIF16B, KIN, KLF6, KLF9, KLHL24, KMO, KNG1, KPNA3, KPNA4, KRCC1, KRT18, KRT8, LACTB2, LAMP1, LAMP2, LAMTOR5, LARP1, LARP1B, LASP1, LATS2, LDHA, LEAP2, LGALS4, LMAN2, LMBRD1, LMNA, LPIN2, LRATD2, LRBA, LRRC57, LRRC59, LRRC75A, LSM4, LTA4H, LTAP1, MAF, MAOA, MAP1LC3B, MAP4, MAP4K4, MAPK9, MAT1A, MBNL2, MBNL3, MBTPS1, MCAT, MCL1, MDC1, MDH2, MED6, MED8, METAP2, MGAT4B, MGLL, MGST1, MLLT10, MOAP1, MORF4L2, MPC2, MPHOSPH8, MPI, MRFAP1, MRPL20, MRPL34, MRPL40, MRPL41, MRPS11, MRPS12, MRPS17, MRPS18B, MRPS21, MRPS35, MSMO1, MT1E, MT2A, MTCH2, MTDH, MTF1, MTMR10, MTRFR, MXI1, MYL12A, MYL12B, MYL6, MYO1B, NAA20, NAA50, NABP1, NACA, NAMPT, NAP1L1, NARS1, NBR1, NCKAP1, NCOA4, NCOA6, NCOR1, NDUFA1, NDUFA11, NDUFA2, NDUFAF8, NDUFB10, NDUFB2, NDUFB6, NDUFB8, NDUFB9, NDUFS2, NDUFS5, NEDD4, NEDD8, NEK1, NFE2L1, NFIC, NHERF1, NIPSNAP1, NKAPD1, NKTR, NME1, NMRAL1, NNMT, NPM1, NQO2, NR1D2, NR1H4, NR5A2, NSUN2, NT5C3A, NUCKS1, NUCLEOLIN, NUDC, NUDT22, NUPR1, OAZ1, OAZ2, OCIAD2, ONECUT1, OPA3, OPTN, ORM1, ORMDL3, OTUD5, OXNAD1, P4HB, PA2G4, PABPC1, PACSIN2, PAFAH1B2, PAH, PAIP2, PAIP2B, PAK2, PALS1, PAPOLA, PAPSS2, PARK7, PARP14, PATJ, PDCD5, PDCD6IP, PDIA3, PDIA6, PDLIM1, PEA15, PEBP1, PERP, PEX11B, PEX13, PEX26, PEX6, PFDN2, PFDN5, PFN1, PGGT1B, PGK1, PHACTR2, PHF5A, PHLDA1, PHLDA3, PHLPP1, PIAS1, PICALM, PIK3CA, PIK3R1, PIM3, PINK1, PIP4K2B, PIP5K1A, PIPOX, PLEKHM1, PLIN2, PLOD2, PLS3, PMPCA, PNPLA8, POLG, POLR2A, POLR2E, POLR2F, POLR2L, POLR3A, POMP, PPA1, PPIA, PPM1G, PPM1K, PPM1L, PPP1CC, PPP1R15B, PPP5C, PPTC7, PRDX1, PRDX3, PRDX5, PRDX6, PRELID1, PRKAR1A, PROC, PROX1, PRPF31, PRXL2B, PSAP, PSMA3, PSMA4, PSMA7, PSMB2, PSMB4, PSMB5, PSMB6, PSMB7, PSMC2, PSMC3, PSMC5, PSMD2, PSMD4, PSMD6, PSMD8, PSMG4, PTGES3, PTGR1, PTMA, PTP4A1, PTP4A2, PTPN11, PTPN21, PTTG1IP, PYURF, QPRT, RAB10, RAB11A, RAB14, RAB1A, RAB2A, RAB32, RAB5IF, RAB7A, RAB8A, RAC1, RACK1, RAD23A, RAD23B, RALBP1, RAN, RANBP3, RASGEF1B, RBCK1, RBKS, RBM28, RBM3, RBM47, RBMXL1, RBP4, RCL1, RDX, REEP5, RFX5, RHOA, RHOB, RHOC, RHOD, RHOQ, RICTOR, RIDA, RINL, RNF10, RNF11, RNF115, RNF125, RNF144B, RNF181, ROMO1, RP1, RPAIN, RPAP3, RPL10A, RPL11, RPL12, RPL13, RPL13A, RPL14, RPL15, RPL17, RPL18, RPL19, RPL23, RPL24, RPL26, RPL27, RPL27A, RPL29, RPL3, RPL30, RPL31, RPL32, RPL34, RPL35, RPL35A, RPL36, RPL36AL, RPL37, RPL37A, RPL38, RPL4, RPL5, RPL7A, RPL7L1, RPL8, RPLP0, RPLP1, RPLP2, RPRD1B, RPRD2, RPS11, RPS12, RPS13, RPS14, RPS15, RPS15A, RPS16, RPS18, RPS19, RPS2, RPS20, RPS21, RPS23, RPS24, RPS25, RPS27A, RPS27L, RPS29, RPS3, RPS4X, RPS5, RPS6, RPS6KA3, RPS8, RPSA, RREB1, RRM2B, RSL1D1, RTN4, RTRAF, S100A13, S100A14, S100A16, SAA1, SAA2, SAA4, SAMD5, SAP18, SART1, SAT1, SAT2, SBDS, SCAF11, SCAND1, SCAPER, SCOC, SCP2, SDC1, SDCBP, SDF2, SDHB, SEC31A, SEC61B, SEC62, SELENOP, SEPHS2, SERBP1, SERF2, SERINC1, SERP1, SERPINA1, SERPINA6, SERPINC1, SESN2, SETD5, SETD7, SF3B2, SF3B4, SGMS2, SH3GL1, SHROOM3, SIK1, SKI, SKP1, SLC17A5, SLC22A1, SLC25A1, SLC25A10, SLC25A3, SLC25A30, SLC25A5, SLC35C1, SLC38A2, SLC39A3, SLC40A1, SLC4A2, SLC71A1, SLIRP, SMIM14, SNRNP48, SNRPD2, SNRPD3, SNX10, SNX17, SNX3, SOD1, SOD2, SON, SP100, SPATS2L, SPG11, SPINK1, SPTBN1, SQSTM1, SRP14, SRP72, SRRM2, SRSF6, SSBP1, SSR3, STARD10, STAU2, STK16, STOM, STOML2, STRAP, STUB1, SUB1, SUCLG1, SULT2A1, SYAP1, SYNCRIP, SYNRG, TADA3, TAF13, TAF6, TAGLN2, TALDO1, TARS1, TAX1BP1, TBC1D14, TBC1D2B, TBC1D4, TDO2, TF, TFB1M, TFG, THBS1, THOC7, TIGD2, TIMM13, TIMM17A, TIMM8B, TKT, TLK1, TM4SF1, TM4SF4, TM9SF3, TMBIM6, TMED2, TMEM123, TMEM131, TMEM14C, TMEM258, TMSB10, TMSB4X, TMT1A, TNFRSF12A, TNIK, TOMM20, TOMM7, TPI1, TPM1, TPM3, TPRG1L, TPT1, TRAM1, TRIB1, TRIP11, TRIP12, TRIP6, TRIR, TRMT2A, TRMT5, TRNP1, TSC1, TSKU, TSPAN13, TSPAN3, TST, TTC23, TTC39C, TTL, TTR, TUBA1C, TUBB, TUBB2A, TUBB4B, TUBGCP5, TUT4, TXN, TXNDC17, TXNL1, TXNRD1, UBA5, UBA52, UBB, UBC, UBE2D3, UBE2K, UBE2L3, UBE2L6, UBE2R2, UBE4B, UBL5, UBXN4, UGDH, UGP2, UGT2B15, UHMK1, UQCR11, UQCRB, UQCRC2, UQCRFS1, UQCRH, UQCRQ, USO1, USP12, USP14, USP22, USP32, USP47, USP9X, UTP25, VAMP8, VAPA, VCP, VDAC1, VDAC2, VKORC1, VPS13C, VPS26A, VTN, WDR26, WDR43, WDR48, WSB2, XAF1, XBP1, XRCC6, YARS1, YBX1, YIPF4, YME1L1, YWHAB, YWHAE, YWHAG, YWHAH, YWHAQ, YWHAZ, YY1, ZBED6, ZC3H15, ZCRB1, ZDHHC7, ZFAND5, ZFX, ZHX1, ZHX3, ZNF140, ZNF428, ZRANB1, ZYG11B
Column: NIHMS2083125-supplement-Table_S5.xls-AP2Gpos_vs_AP2Gneg_inf-Gene

Paper: PMC12285726 (part 1 of 6)
